Paper: PMC8770319
Gene lists read by software from the paper's tables and supplementary files (Rummagene). Names were converted to human gene symbols, whatever the organism studied; row order is not kept.

Column: fsurg-08-790380.nxml--Unnamed_0
Caption: System (Applied Biosystems, CA, USA). The primers used for qRT-PCR were listed as in **Table 1**  The primers used in the studyLDB1CCNA1BCL2BCLWGAPDH
Genes (5): BCL2, BCL2L2, CCNA1, GAPDH, LDB1
